Paper: PMC10883333
Source: Rummagene, which extracts columns of genes from supplementary tables. Genes are given as human symbols even where the study used another organism, and not in the table's order.

Column: nihms-1964087.nxml-Table_1-Gene_name
Genes (5): CASP1, CASP8, IL18, IL6, NLRP3
